Paper: PMC11405533 (part 2 of 2)
Gene lists read by software from the paper's tables and supplementary files (Rummagene). Names were converted to human gene symbols, whatever the organism studied; row order is not kept.

Column: 41598_2024_67270_MOESM2_ESM.xlsx-Master_Gene_List_and_Accessions-Gene_Symbol
Genes (2119): A4GNT, ABCB1, ABCC6, ABCC8, ABCF1, ABCG2, ABHD15, ABHD3, ABITRAM, ABT1, ACACA, ACADVL, ACE, ACE2, ACKR1, ACLY, ACOX2, ACSL1, ACSL3, ACSL5, ACSS2, ACVR1B, ACVR1C, ADAM10, ADAM17, ADAM8, ADAM9, ADAMTS20, ADAMTSL4, ADCY5, ADCY6, ADCY7, ADGRE5, ADIPOQ, AEN, AFTPH, AGBL1, AGER, AGFG1, AGFG2, AGO1, AGO2, AGPAT1, AICDA, AIDA, AIF1, AIF1L, AIRE, AKAP8, AKT1S1, AKT2, ALCAM, ALDH1A1, ALDH1A3, ALDH3A1, ALK, ALKBH6, ALX3, AMDHD2, AMHR2, AMN1, AMPH, ANAPC1, ANGPTL6, ANGPTL7, ANGPTL8, ANKDD1B, ANKFN1, ANKRD10, ANKRD33B, ANKRD61, ANO9, ANPEP, ANTXR2, ANXA13, ANXA3, AOC3, AP3M1, APCDD1, APLP1, APOB, APOM, AQP1, AQP10, AQP8, ARFRP1, ARG1, ARHGAP42, ARHGEF26, ARHGEF39, ARID1A, ARL2BP, ART1, ART4, ASB11, ASCC3, ASGR2, ASIC3, ASIP, ASPG, ATAT1, ATF2, ATF6B, ATG101, ATMIN, ATP10A, ATP13A4, ATP1A1, ATP1B2, ATP1B3, ATP2A1, ATP6V1G2, ATP9B, AWAT1, B2M, B3GALT4, B3GAT1, B4GALNT1, B4GALNT2, B4GALT5, B9D1, BAIAP3, BBLN, BCAM, BCL2, BCL7B, BCO2, BDNF, BEST3, BFSP1, BHLHE41, BMAL2, BMP1, BMP15, BMP2, BMP6, BMPR1A, BMPR1B, BMS1, BNC1, BOC, BOK, BRD2, BRIX1, BRSK1, BRSK2, BSG, BST1, BTBD7, BTLA, BTN1A1, BTN2A1, BTNL2, BUD23, C11orf65, C12orf60, C15orf40, C17orf78, C18orf54, C1R, C2, C2orf42, C2orf80, C2orf81, C3orf18, C4A, C4B, C5AR1, C6, C6orf136, C6orf15, C6orf47, C9, C9orf152, C9orf43, CA11, CA3, CABP4, CABP5, CACNA1S, CACNG1, CAD, CALCR, CALHM4, CALM1, CALML4, CAMKMT, CAPN10, CAPN15, CAPN6, CAPNS1, CARD19, CARMIL2, CASP3, CASR, CAVIN1, CBFB, CBR4, CCDC138, CCDC17, CCDC183, CCDC28A, CCDC28B, CCDC62, CCDC85A, CCHCR1, CCL1, CCL11, CCL16, CCL17, CCL18, CCL19, CCL2, CCL20, CCL21, CCL22, CCL23, CCL24, CCL25, CCL26, CCL27, CCL28, CCL4, CCL5, CCNA2, CCNB1, CCNB2, CCR1, CCR10, CCR2, CCR3, CCR4, CCR5, CCR7, CCR8, CCR9, CCS, CD101, CD109, CD14, CD151, CD164, CD177, CD180, CD19, CD1A, CD1B, CD1E, CD2, CD200, CD207, CD209, CD22, CD226, CD24, CD244, CD247, CD248, CD27, CD274, CD276, CD28, CD2AP, CD2BP2, CD300A, CD300C, CD300E, CD300H, CD300LB, CD300LG, CD302, CD320, CD33, CD34, CD36, CD37, CD38, CD3D, CD3E, CD3G, CD4, CD40, CD40LG, CD44, CD46, CD47, CD5, CD52, CD53, CD55, CD58, CD59, CD6, CD63, CD68, CD69, CD7, CD70, CD72, CD74, CD79A, CD79B, CD80, CD81, CD82, CD83, CD84, CD86, CD8A, CD9, CD93, CD96, CD99, CDC37, CDC42BPG, CDC6, CDCP1, CDH1, CDH15, CDH2, CDH5, CDK18, CDK5RAP2, CDK8, CDKN1B, CDS2, CDSN, CEACAM1, CEBPA, CEP112, CEP131, CEP19, CEP20, CES2, CFAP119, CFAP157, CFB, CFTR, CHADL, CHCHD6, CHORDC1, CHP1, CHRNA5, CHRNB1, CHRND, CHST8, CHTF18, CIC, CIDEA, CIITA, CIMIP2A, CINP, CKMT1A, CKMT2, CLDN17, CLDN8, CLEC10A, CLEC12A, CLEC1A, CLEC1B, CLEC4A, CLEC4D, CLEC4E, CLEC4F, CLEC4G, CLEC5A, CLEC6A, CLEC7A, CLEC9A, CLIC1, CLN6, CLSTN3, CLUL1, CMPK1, CNNM2, CNNM4, CNP, COL10A1, COL11A1, COL11A2, COL15A1, COL16A1, COL17A1, COL19A1, COL1A1, COL23A1, COL3A1, COL4A1, COL4A2, COL4A3, COL4A4, COL4A5, COL4A6, COL5A2, COL5A3, COL6A5, COL6A6, COL7A1, COL9A1, COL9A2, COL9A3, COLEC11, COLQ, COP1, COPG2, COPRS, COQ4, CORO1C, COX11, COX7A2L, CPPED1, CPT1A, CPT1B, CPT2, CR2, CRB2, CREB1, CREB3, CREB3L1, CREB3L4, CREBBP, CRH, CRIPT, CRTAM, CRY2, CRYGS, CRYL1, CSF1R, CSF2RA, CSF2RB, CSF3, CSF3R, CSNK2B, CSRP1, CTBP1, CTDSP2, CTIF, CTLA4, CTNNB1, CTSD, CTSL, CUBN, CUL7, CUX1, CX3CL1, CX3CR1, CXADR, CXCL10, CXCL11, CXCL12, CXCL13, CXCL14, CXCL16, CXCL17, CXCL8, CXCL9, CXCR1, CXCR2, CXCR3, CXCR4, CXCR5, CXCR6, CXXC5, CYB561, CYB5R1, CYP1A2, CYP21A2, CYP27B1, CYP2S1, CYP51A1, CYRIA, DAB2IP, DAND5, DAP, DAW1, DAXX, DBH, DBI, DBR1, DCAF15, DCDC2B, DCDC2C, DCPH1, DDAH2, DDR1, DDR2, DDX11, DDX41, DDX47, DEFB1, DEFB103A, DEFB108B, DEFB109B, DEFB113, DEFB114, DEFB115, DEFB116, DEFB119, DEFB121, DEFB123, DEFB124, DEFB125, DEFB127, DEFB128, DEFB129, DEFB136, DGAT1, DGAT2, DGAT2L6, DGCR2, DGCR8, DGKG, DHX16, DHX36, DHX57, DHX58, DHX9, DICER1, DIO2, DIS3L2, DKK1, DLK1, DLL1, DLX4, DMPK, DMRTA2, DMRTB1, DNAI2, DNAJA1, DNAJA2, DNAJB1, DNAJB2, DNAJB4, DNAJC12, DNAJC14, DNAJC18, DNAJC22, DNAJC7, DNAJC8, DNMT3B, DOCK6, DPP4, DPYSL4, DR1, DRC7, DSC2, DSE, DSG1, DSG3, DSG4, DSP, DTNBP1, DTX2, DUS2, DUSP22, DUSP8, DVL2, DXO, DYNC1I1, DYNC1I2, DYTN, E2F2, E2F8, E4F1, EBI3, EDAR, EDN3, EEA1, EEF1AKMT3, EFCAB12, EFCAB5, EFNA1, EGF, EGFL8, EGFLAM, EHBP1, EIF1, EIF1AD, EIF2AK1, EIF2AK2, EIF2AK4, EIF2S2, EIF4B, EIF5B, ELOVL3, ELOVL6, EMC8, EME2, EMP3, ENG, ENKD1, ENPEP, ENPP1, ENPP3, ENTPD1, EPAS1, EPCAM, EPG5, EPHA5, EPHB2, EPHX1, EPO, EPOR, EPPK1, EPS8, EPS8L1, ERBB2, ERCC1, ERCC4, ERGIC1, ERICH5, ERLIN1, ERMARD, ERN2, ESR1, ESRRA, ESYT3, EVI2B, EVPL, EWSR1, EXO1, EXOC2, EXOC4, EXT1, F11R, F2, F3, FABP3, FABP4, FADD, FADS1, FADS2, FADS3, FAIM, FAM107B, FAM131C, FAM149A, FAM162A, FAM174A, FAM174B, FAM221A, FANCE, FAS, FASLG, FASN, FAT1, FAT3, FBF1, FBLIM1, FBLN1, FBXO11, FBXO21, FBXO24, FBXO44, FBXW11, FCAMR, FCAR, FCER2, FCGBP, FCGR1A, FCGR2B, FCRL1, FCRL3, FCRL4, FCRL5, FECH, FGD3, FGF12, FGF21, FGF3, FGF4, FGF5, FGFR1, FGFR2, FGFR3, FGFR4, FHIT, FHOD3, FIS1, FKBP4, FKBPL, FLOT1, FLT3, FMO2, FN3KRP, FNDC4, FNDC5, FOS, FOXL2, FOXM1, FST, FTCD, FUT3, FYCO1, FZD10, FZD3, FZD4, FZD9, GAB1, GABBR1, GABRG3, GABRR2, GADD45GIP1, GALNT14, GART, GAST, GATA5, GATAD2B, GATB, GCC2, GCFC2, GCG, GCGR, GDF9, GEM, GFAP, GFPT1, GFRA3, GGACT, GGT1, GHR, GHRH, GHSR, GIGYF1, GJB3, GLIS1, GLIS3, GLRA3, GLT6D1, GNA15, GNAS, GNB3, GNL1, GOLGA5, GOT1, GP1BA, GP1BB, GP5, GP9, GPAM, GPAT2, GPC5, GPLD1, GPR143, GPR157, GPR171, GPR39, GPRC5A, GPSM3, GPX5, GPX6, GPX7, GREB1L, GRIA4, GRIK1, GRM8, GRP, GRXCR1, GSC, GSDMA, GSKIP, GSTA1, GSTCD, GTF2H4, GUCY1A2, GYPC, GYS2, H1-5, H2AC1, H2AC13, H2AC14, H2AC15, H2AC16, H2AC17, H2BC1, H2BC13, H2BC14, H2BC15, H2BC17, H3C10, H3C11, H3C12, H4C11, H4C12, H4C13, HABP2, HACL1, HAMP, HAP1, HASPIN, HAUS4, HAVCR1, HAVCR2, HBE1, HBM, HCLS1, HDAC7, HERC5, HERC6, HEY2, HFE, HHATL, HIF1A, HINT2, HK3, HMGA2, HMGN4, HMMR, HOXA10, HOXC12, HOXC13, HROB, HS1BP3, HS3ST4, HSD11B1, HSD17B7, HSD17B8, HSF1, HSF5, HSP90AA1, HSP90AB1, HSPA12A, HSPA1A, HSPA1B, HSPA1L, HSPA2, HSPA4, HSPA5, HSPA8, HSPA9, HSPB2, HSPB6, HSPB7, HSPB8, HSPB9, HSPD1, HSPE1, HSPH1, HTR1B, HTR3E, HYCC2, IARS1, ICAM1, ICAM2, ICAM3, ICAM4, ICOS, ICOSLG, IER3, IER3IP1, IFIH1, IFITM1, IFITM10, IFNA1, IFNA2, IFNA4, IFNAR1, IFNAR2, IFNB1, IFNE, IFNG, IFNGR1, IFNGR2, IFNK, IFNLR1, IFRD1, IFTAP, IGF1, IGF1R, IGF2R, IGFBP2, IGFBP3, IGFBP4, IGLL1, IGSF8, IHO1, IKBKB, IKBKE, IKBKG, IKZF2, IL10, IL10RA, IL10RB, IL11, IL11RA, IL12A, IL12B, IL12RB1, IL12RB2, IL13, IL13RA1, IL13RA2, IL15, IL15RA, IL16, IL17A, IL17B, IL17C, IL17D, IL17F, IL17RA, IL17RB, IL17RC, IL17RD, IL17RE, IL17REL, IL18, IL18R1, IL18RAP, IL19, IL1A, IL1B, IL1R1, IL1R2, IL2, IL20, IL20RA, IL20RB, IL21, IL21R, IL22, IL22RA1, IL22RA2, IL23A, IL23R, IL24, IL25, IL26, IL27, IL27RA, IL2RA, IL2RB, IL2RG, IL3, IL31RA, IL33, IL33R, IL34, IL36A, IL36B, IL36G, IL36RN, IL37, IL38, IL3RA, IL4, IL4I1, IL4R, IL5, IL5RA, IL6, IL6R, IL6ST, IL7, IL7R, IL9, IL9R, IMMP2L, INAVA, INCA1, INHBA, INSIG1, INSR, INTS3, INTS6, INVS, IPCEF1, IQCF5, IRAK1, IRAK1BP1, IRAK2, IRAK3, IRAK4, IRF1, IRF2, IRF2BP1, IRF2BP2, IRF2BPL, IRF3, IRF4, IRF5, IRF6, IRF7, IRF8, IRF9, IRGQ, ITFG2, ITGA1, ITGA11, ITGA2, ITGA2B, ITGA3, ITGA4, ITGA5, ITGA6, ITGAD, ITGAL, ITGAM, ITGAV, ITGAX, ITGB1, ITGB1BP1, ITGB2, ITGB3, ITGB4, ITGB7, ITIH3, ITPR2, IYD, JAG1, JAG2, JAK1, JAK2, JAK3, JAKMIP1, JAM2, JPT2, JUN, KALRN, KBTBD12, KBTBD2, KCNA1, KCNA5, KCNH1, KCNMB2, KCNV2, KDM1A, KDR, KEL, KHK, KIAA0408, KIAA1958, KIF16B, KIF7, KIFC1, KIR2DL1, KIT, KITLG, KIZ, KLC3, KLF4, KLHL12, KLHL17, KLK1, KLK10, KLK11, KLK12, KLK13, KLK14, KLK15, KLK4, KLK5, KLK6, KLK7, KLK8, KLK9, KLRD1, KLRK1, KNG1, KRT1, KRT10, KRT12, KRT13, KRT14, KRT15, KRT16, KRT17, KRT18, KRT19, KRT2, KRT20, KRT222, KRT23, KRT24, KRT25, KRT26, KRT27, KRT28, KRT3, KRT31, KRT32, KRT33A, KRT33B, KRT34, KRT35, KRT36, KRT37, KRT38, KRT39, KRT4, KRT40, KRT5, KRT6A, KRT6B, KRT6C, KRT7, KRT71, KRT72, KRT73, KRT74, KRT75, KRT76, KRT77, KRT78, KRT79, KRT8, KRT80, KRT81, KRT82, KRT83, KRT84, KRT85, KRT86, KRT9, KRTAP16-1, KRTAP17-1, KRTAP29-1, KRTCAP3, KSR2, KYAT1, L1CAM, LAG3, LAIR1, LALBA, LAMA1, LAMA4, LAMB1, LAMC2, LAMC3, LAMP1, LAMP2, LAMP3, LBX2, LDB2, LDLR, LEF1, LENG1, LENG8, LENG9, LEP, LEPR, LHX2, LIF, LIFR, LILRA3, LILRB2, LILRB3, LILRB5, LIMS1, LINGO2, LIPE, LIPG, LLGL1, LPIN1, LPXN, LRIG1, LRIG2, LRIG3, LRP1, LRP10, LRP1B, LRP5, LRPAP1, LRPPRC, LRRC1, LRRC17, LRRC3, LSM2, LSM5, LST1, LTA, LTB, LTB4R2, LTBR, LUC7L, LUC7L3, LUZP2, LY6G5B, LY6G5C, LY6G6C, LY6G6D, LY6G6F, LY75, LYRM9, LYSET, LYST, LYZL1, MADD, MAMDC4, MAN2C1, MAP1A, MAP2K1, MAP2K2, MAP2K3, MAP2K4, MAP2K5, MAP2K6, MAP2K7, MAP3K1, MAP3K10, MAP3K11, MAP3K12, MAP3K13, MAP3K14, MAP3K15, MAP3K19, MAP3K2, MAP3K20, MAP3K21, MAP3K3, MAP3K4, MAP3K5, MAP3K6, MAP3K7, MAP3K7CL, MAP3K8, MAP3K9, MAP4K1, MAP4K2, MAP4K3, MAP4K4, MAP4K5, MAPDA, MAPK1, MAPK10, MAPK11, MAPK12, MAPK13, MAPK14, MAPK15, MAPK3, MAPK4, MAPK6, MAPK7, MAPK8, MAPK8IP1, MAPK8IP3, MAPK9, MAPKAP1, MAPKAPK2, MAPKAPK3, MAPKAPK5, MAPKBP1, MARS1, MAVS, MBD2, MBD6, MC1R, MC5R, MCAM, MCAT, MCCD1, MCEE, MDC1, MDH1, MECR, MED4, MEDAG, MEGF11, MEIOC, MELTF, MEP1B, MESP2, METTL14, METTL16, METTL25, METTL5, MFF, MFSD6L, MGLL, MICB, MIEF2, MIEN1, MIF4GD, MITF, MKKS, MLLT6, MLPH, MLXIPL, MME, MMP12, MMP20, MOG, MORN3, MPIG6B, MPL, MPP3, MPRIP, MPZL2, MPZL3, MRC1, MRC2, MRM2, MRPL2, MRPL52, MRPL54, MRPS18B, MRPS25, MS4A1, MSH5, MSR1, MSRB3, MST1R, MSTN, MTA2, MTCL1, MTERF4, MTG2, MTMR10, MTMR7, MTOR, MTPN, MTRES1, MUC1, MUC13, MUC21, MUC6, MUCL3, MVD, MX1, MX2, MYD88, MYH9, MYO10, MYO1A, MYO5A, MYO5B, MYOM2, NAIP, NAT8, NAV3, NBEA, NCAM1, NCAM2, NCBP3, NCOA6, NCR1, NCR3, NDEL1, NDUFB3, NECTIN1, NECTIN2, NECTIN3, NEFM, NELFA, NELFE, NEU1, NF2, NFKB1, NFKB2, NFKBIA, NFKBIB, NFKBIL1, NGFR, NGRN, NHERF4, NID2, NIM1K, NINJ1, NIT2, NKAPL, NLGN1, NLRC3, NLRC4, NLRC5, NLRP1, NLRP12, NLRP13, NLRP14, NLRP2, NLRP3, NLRP5, NLRP6, NLRP8, NLRX1, NMI, NMT2, NOD1, NOD2, NOL12, NOP53, NOTCH4, NPC2, NPFFR2, NPR2, NR4A1, NRF1, NRG3, NRIP1, NRM, NRP1, NRP2, NRXN1, NRXN2, NT5C1B, NT5C3A, NT5E, NTRK3, NUCB1, NUDT1, OAS2, ODAD3, OGFOD1, OIP5, OLA1, OLFML3, OLR1, OMP, OPTN, OR10AC1, OR10C1, OR10H2, OR11A1, OR11L1, OR12D2, OR12D3, OR14J1, OR1D2, OR1E1, OR1J4, OR1L6, OR2B2, OR2B3, OR2B6, OR2D3, OR2J1, OR2J2, OR2J3, OR2W1, OR3A1, OR4D2, OR52E2, OR5AC2, OR5V1, OR7D2, OR7G2, OSBPL7, OSM, OSR2, OVOL3, OXNAD1, P3H3, PA2G4, PAEP, PAF1, PAK4, PALMD, PAOX, PAQR4, PARP14, PARPBP, PBX2, PCDH9, PCMT1, PCNT, PDCD1, PDCD1LG2, PDCD2L, PDCD6IP, PDE3A, PDE9A, PDGFD, PDGFRA, PDGFRB, PDIA2, PDILT, PDK2, PEBP4, PECAM1, PEG10, PER2, PER3, PEX14, PF4, PFDN6, PGBD1, PGM2L1, PGP, PGR, PHF7, PHYH, PI16, PI4K2B, PIAS3, PICK1, PIGH, PIGS, PIK3CA, PIK3R4, PIRT, PITPNC1, PKIB, PKN3, PLA2G2A, PLA2R1, PLAT, PLAU, PLAUR, PLCB1, PLCD1, PLCE1, PLCXD2, PLD5, PLEKHG1, PLIN1, PLXNC1, PMAIP1, PMEL, PML, PMS2, POLD2, POLR1A, POLR1H, POLR2G, POM121L2, POP1, POPDC2, POSTN, POU1F1, POU5F1, PPARA, PPARD, PPARG, PPARGC1A, PPL, PPP1R10, PPP1R11, PPP1R16A, PPP1R18, PPP1R7, PPP2R5E, PPT2, PRDM12, PRDM16, PRKAA2, PRKAG1, PRKAG2, PRKG1, PRL, PRLH, PRLR, PRNP, PROCR, PRODH2, PROKR1, PROM1, PRR3, PRRT1, PRSS16, PRSS21, PRSS8, PSAT1, PSD2, PSG1, PSMA2, PSMB8, PSMB9, PSORS1C2, PTCHD4, PTGDR2, PTGES, PTGFRN, PTGIR, PTGS1, PTGS2, PTPN11, PTPN13, PTPN3, PTPN9, PTPRC, PTPRJ, PTPRN, PTPRO, PTPRR, PTTG1IP, PVR, PYCR1, QTRT1, R3HDML, RAB17, RAB34, RAB37, RAB39B, RAB3D, RAD17, RAD23A, RAD51D, RAI1, RALY, RALYL, RAMAC, RAP1B, RARA, RARRES1, RASA4, RASSF9, RBAK, RBBP8, RBM11, RBM25, RBM34, RBMS2, RBP4, RBPJ, RCN2, REDIC1, REEP4, RETSAT, REXO2, REXO4, RFC4, RFLNA, RFLNB, RGL2, RGMA, RGP1, RGR, RGS3, RHAG, RHBDD1, RHBDF1, RHPN2, RIGI, RING1, RIPK1, RIPK2, RLN3, RNASEH1, RND2, RNF145, RNF149, RNF183, RNF213, RNF39, RNF43, RNF5, RNFT2, RPL3L, RPP21, RPS18, RPS27A, RPS6, RPS6KA1, RPS6KA2, RPS6KA3, RPS6KA4, RPS6KA5, RPS6KB1, RPS6KB2, RPS6KC1, RPS6KL1, RPUSD3, RRM1, RSKR, RSPH10B, RSRC2, RTN1, RTN4IP1, RTN4RL1, RXFP2, RXRB, RYR1, S100A8, S1PR1, SAA1, SACK1G, SAMD10, SAP25, SAPCD1, SBDS, SBK1, SBK2, SBK3, SCAF4, SCAND3, SCARA5, SCD, SCD5, SCGN, SCLT1, SCMH1, SCN4B, SCNN1D, SDC1, SDC2, SEC62, SELE, SELENOM, SELL, SELP, SELPLG, SEMA3D, SEMA4D, SEMA7A, SERPINB1, SERPINC1, SERPINE1, SERPINE2, SETD4, SETD6, SETD7, SF3B3, SFRP4, SFTA2, SGK1, SGSH, SH3BP5, SHBG, SHH, SHISA9, SHLD1, SHPRH, SHROOM2, SIGLEC1, SIGLEC10, SIGLEC11, SIGLEC5, SIGLEC6, SIGLEC9, SIRPB2, SKIC2, SLAMF1, SLAMF6, SLAMF7, SLAMF8, SLC10A7, SLC12A4, SLC12A7, SLC12A9, SLC13A2, SLC16A10, SLC17A1, SLC17A2, SLC17A3, SLC17A4, SLC17A8, SLC18A1, SLC18A2, SLC19A3, SLC22A14, SLC22A3, SLC22A4, SLC25A10, SLC25A20, SLC25A25, SLC25A29, SLC25A35, SLC25A42, SLC27A2, SLC27A3, SLC27A5, SLC2A1, SLC2A12, SLC2A6, SLC34A2, SLC35A3, SLC35A5, SLC35F6, SLC35H1, SLC39A3, SLC39A7, SLC44A1, SLC44A4, SLC45A2, SLC45A3, SLC4A1, SLC4A11, SLC5A2, SLC7A5, SLC7A7, SLC8A3, SLC9A4, SLCO1C1, SLIT2, SLIT3, SLITRK2, SLN, SMAD3, SMAD9, SMARCA5, SMARCE1, SMIM19, SMIM40, SMIM41, SMURF2, SMYD1, SNAI2, SNAPC3, SNRPD1, SNU13, SOCS3, SOCS7, SOD1, SOHLH1, SOX2, SOX5, SOX8, SOX9, SPAG7, SPAG8, SPATA31F1, SPATS1, SPDEF, SPHKAP, SPINK6, SPN, SPOP, SPOUT1, SPRYD3, SPTLC2, SPX, SRC, SRMS, SRP68, SRR, SRSF3, SRSF7, SRY, ST3GAL3, ST8SIA3, ST8SIA6, STARD10, STAT1, STAT2, STAT3, STAT4, STAT5A, STAT5B, STAT6, STEAP3, STEAP4, STIM1, STING1, STK39, SULT2B1, SULT6B1, SUMO3, SUN5, SUPT3H, SWI5, SYCP2, SYNGR4, SYT10, SYT8, SYTL1, TAAR2, TAB1, TAB2, TAB3, TACC3, TADA2A, TAFA5, TAGAP, TANGO6, TAOK1, TAOK2, TAOK3, TAP1, TAP2, TAPBP, TATDN3, TBATA, TBC1D24, TBC1D4, TBK1, TBL1X, TBX15, TCF19, TCF24, TCF7, TECPR2, TEK, TEKT3, TEKT5, TENT5A, TESPA1, TFAM, TFCP2L1, TFDP1, TFRC, TGFA, TGFB1, THADA, THBD, THBS1, THBS2, THG1L, THPO, THUMPD2, THY1, TIAM1, TICAM1, TIRAP, TK1, TLCD3A, TLL2, TLR1, TLR10, TLR2, TLR3, TLR4, TLR5, TLR6, TLR7, TLR8, TLR9, TM4SF20, TM9SF3, TM9SF4, TMC2, TMC7, TMC8, TMEM114, TMEM129, TMEM154, TMEM200A, TMEM200C, TMEM231, TMEM237, TMEM255B, TMEM265, TMEM33, TMEM38B, TMEM45A, TMEM82, TMEM95, TMPRSS11F, TMPRSS13, TMPRSS15, TNF, TNFRSF11A, TNFRSF12A, TNFRSF13B, TNFRSF17, TNFRSF18, TNFRSF19, TNFRSF1A, TNFRSF1B, TNFRSF21, TNFRSF25, TNFRSF4, TNFRSF8, TNFRSF9, TNFSF10, TNFSF11, TNFSF12, TNFSF12-TNFSF13, TNFSF13, TNFSF13B, TNFSF14, TNFSF15, TNFSF18, TNFSF4, TNFSF8, TNFSF9, TNK1, TNNC2, TNS2, TNS4, TNXB, TOLLIP, TOM1, TOMM70, TOP3B, TOR3A, TP53, TPD52L2, TPH1, TPTE2, TRAF1, TRAF2, TRAF3, TRAF4, TRAF5, TRAF6, TRAF7, TRAIP, TRANK1, TRAP1, TREM1, TRIL, TRIM10, TRIM11, TRIM15, TRIM26, TRIM27, TRIM31, TRIM32, TRIM38, TRIM39, TRIM40, TRIM8, TRIP13, TRIP6, TRNAU1AP, TRPA1, TRPC3, TRPM1, TRPM2, TRPM8, TRPS1, TRPV1, TRPV3, TRPV4, TSBP1, TSC2, TSNARE1, TSPAN18, TSPAN7, TSPEAR, TSPYL1, TTN, TUBB, TUBB2A, TULP1, TXLNA, TXN2, TXNDC12, TXNDC2, TXNIP, TXNRD2, TYK2, TYRP1, UBA3, UBD, UBE2E3, UBE2G2, UBE2I, UBE2Q2, UBXN2A, UCP1, UCP2, UCP3, ULK4, UMOD, UNC119, UNC50, UNC93B1, UPK1A, UQCR10, URB1, USP13, USP20, USP25, UTS2R, VAMP8, VARS1, VARS2, VAV3, VCAM1, VDR, VGLL3, VLDLR, VMP1, VPREB1, VPS13A, VPS52, VRTN, VSIG2, VTN, VWA7, VWC2, WARS2, WASHC3, WDR46, WDR83, WDSUB1, WHR1, WNT2, WT1, XIRP1, XKR6, XPC, XPR1, YEATS2, YWHAB, YWHAZ, ZAN, ZBP1, ZBTB12, ZBTB22, ZC3H12D, ZC3H18, ZCCHC14, ZCCHC7, ZCWPW2, ZDBF2, ZDHHC21, ZFAND4, ZFP57, ZFP64, ZFX, ZFY, ZFYVE9, ZG16B, ZIC1, ZIC4, ZIC5, ZKSCAN3, ZNF165, ZNF184, ZNF304, ZNF311, ZNF322, ZNF391, ZNF410, ZNF420, ZNF438, ZNF483, ZNF516, ZNF75A, ZNHIT1, ZSCAN12, ZSCAN16, ZSCAN2, ZSCAN23, ZSCAN31, ZSCAN9, ZSWIM1
